Paper: PMC8605235
Source: Rummagene, which extracts columns of genes from supplementary tables. Genes are given as human symbols even where the study used another organism, and not in the table's order.

Column: main.nxml--Biomarker
Genes (6): CIT CRP FABP2 MPO REG1B SERPINA1
